Paper: PMC13081611
Source: Rummagene, which extracts columns of genes from supplementary tables. Genes are given as human symbols even where the study used another organism, and not in the table's order.

Column: 12964_2026_2771_MOESM4_ESM.xls-ORIGINAL-Unnamed_21; 12964_2026_2771_MOESM4_ESM.xls-List_of_IAC_proteins-Unnamed_5
Genes (514): RNH1, CTNND1, HSPBP1, EIF2S2, PIP4K2A, RPS26, DSG1, BZW2, KPRP, HSP90AB1, VPS35, DPYSL2, ADSL, MVP, PCBP2, HDLBP, YBX3, MYO18A, GC, UPF1, TES, VDAC2, RHOA, RSL1D1, FKBP1A, FBL, RARS1, ARPC4, LASP1, CD44, LUZP1, HNRNPH1, PRDX6, APOB, RCC1, TRIOBP, PTK2, CORO1B, NACA, RPS23, VIM, MPO, UACA, KPNA1, RPL5, TNC, HNRNPK, GAPDH, LTBP1, STRAP, NES, RPS15, RPL18, PLG, ACTR1A, H2AC18, PXDN, ADAMTS4, F10, COL1A2, DOCK7, STOM, STRN, DYNC1H1, LAMC1, RSU1, HSPA5, ENAH, LCP1, WNT5B, CORO1C, HSPA8, USP9X, STAT3, DDX21, RPS3, DNM2, FN1, KRT14, VTN, C1QTNF3, RPS18, PPP1CB, TANC1, SBDS, SEPTIN10, SEC13, PGD, CPNE3, CLIC1, HABP2, AP2A1, SPTBN1, AGRN, SNED1, ITGB5, CAPZB, H1-4, RAC2, SPTAN1, SNRPD3, ITGB1, EPS15L1, EEF1A1, COPS4, RPS8, RPL30, OLFML2A, EEF1G, KIF5B, TGFB1I1, ADAMTSL1, ACTN1, H1-0, MYL12A, RAB10, CSRP1, EIF6, LRRC17, ILK, AIMP2, H1-5, HAPLN1, RPL37A, HTRA1, EHD1, SERPINC1, AHCY, ARMC9, SERPINE2, RPL3, ABCE1, NT5E, PSMB3, AKR1B1, CTSK, S100A11, H2BC12L, ARPC1B, IARS1, ARHGEF2, ANGPTL2, RPL35A, MPRIP, MACF1, CLTC, TGFB1, RPS25, TUBA1C, PDCD6IP, KRT77, AFAP1, ACTC1, CEMIP, ITGAV, RPL6, VCAN, EDC4, HAL, LGALS3BP, TRIM25, PSMD2, DSP, FHL3, CTHRC1, RPL24, ALDOA, TWF1, ACTN4, GNB1, KPNB1, ANXA6, LDHB, EZR, TJP2, PTPN12, SND1, ARPC5L, CAPN1, CCT6A, TUBA4A, CSDE1, EMILIN1, ERC1, ABLIM3, COL6A1, RPS16, RPL8, CNOT1, PRKACA, ACLY, TCP1, CKAP5, SNTB2, LPP, AARS1, RPS29, KANK2, SNRPD2, MMP1, PLAUR, EHD2, UTRN, H3C1, RPL36A, XPO1, SERPINE1, HNRNPC, KRT17, TUBB4B, EIF3B, RPL9, COL5A1, RAB14, PLS3, RPS13, TNS3, ACTR2, HSPB1, PDLIM7, LIMS1, PLAU, RUVBL2, GREM1, RAB5C, LDHA, CCT8, RPS27A, PURB, C3, NUDC, UBA1, ISOC1, ADAMTS1, RPL14, LPXN, RAC1, TNPO1, PGK1, FASN, ARPC3, KRT6C, THBS1, BTF3, STK10, SNRPD1, VARS1, PEAK1, MYO1B, CROCC, RPS14, NRP1, LIMD1, PTP4A1, SEMA3C, RUVBL1, MMP19, AHNAK, SEPTIN7, RPS2, SEPTIN11, SLC25A5, CSE1L, SEPTIN2, RPL7A, RPS10, DRG1, MYBBP1A, CNOT12, PARVA, RAN, EEF2, CSRP2, RDX, RPL38, RPL15, SRP72, MDK, CFL2, YWHAB, RPL29, COL5A2, PARVB, SRPX, ANXA5, SRSF3, ACTB, PRDX1, CAP1, CCN2, EIF2S1, UNC45A, ANGPTL4, YWHAQ, HSPA1A, RPL27, CFL1, F5, LGALS1, YWHAE, SLIT2, YWHAZ, RPS9, HSPH1, TUBB6, YBX1, MYH9, ANLN, RPL12, ITIH3, EIF5A, LAMA5, FERMT2, COL12A1, IPO7, PDLIM1, PGAM1, KRT78, MMP2, NID1, PCBP1, G3BP1, AP2A2, CPZ, GFPT1, GNAI2, NIBAN2, MAP4, SRP14, GCN1, RPS3A, CNN3, PDLIM5, STAT1, HSP90AA1, LIMA1, TLN1, KRT10, NPM1, A2M, IMPDH2, ITIH2, ZYX, EPB41L2, SEMA3D, RPL13, TOMM34, GARS1, ANPEP, TPM3, SERPINH1, ALB, GART, RPL23, GDF15, ENO1, HTRA3, RPS11, DBN1, FLNB, PLEC, TMEM33, VASP, MYO1C, PFKP, PPFIA1, HK1, VCL, SFPQ, THSD4, RPL35, ZG16B, HRNR, TPT1, CSNK2A1, NME2, RPL13A, RRBP1, PSMA7, WDR1, DBNL, TPM4, QSOX1, THBS4, ANXA2, RPL28, MSN, RAI14, CNN2, MYLK, KRT31, TGFBI, CAV1, CALD1, PRKDC, KRT5, RPS6, RPL37, EIF4A1, PPIA, C4A, DCTN1, ADAMTS15, TKT, RPS20, RAP1B, KRT1, FHL2, TIMP3, SYNM, SNRPN, DNAJA1, LAMB1, JUP, RPL23A, CRYBG1, DDX39A, LMNA, PXN, EIF4G1, TLN2, RPL27A, TJP1, CLEC3B, ANXA1, FAU, ACTR3, U2AF1, PABPC1, ROCK2, WNT5A, KRT9, PPFIBP1, FBN1, PHGDH, DYNLL1, RPL36, ITGA5, FLNA, RPL32, PSMD11, H4C1, RAB8B, PTX3, ARHGEF1, HNRNPM, FBLIM1, SVIL, AP2M1, EIF5, CSK, PPP1CA, SNRPE, RPL22, PKM, TPM1, SFRP1, COL4A1, TFPI, NQO1, RPS19, RPL7, CAD, ARF4, ARPC2, CPNE1, TUBB1, TNFRSF11B, TGM2, EDIL3, PALLD, ILF2, EIF2S3, KRT2, CCDC80, RPS15A, TXN, CDC37, KRT16, FLII, ARHGEF7, HNRNPA2B1, IQGAP1, NUDT21, MYL6, SNRPF, ITCH, PRG4, NONO, HAPLN3, RPS17, FERMT3, DHX9, WNT9A, TFPI2, RPS7, PFN1, COL1A1, COL4A2, DDX3X, RPS4X, TUBB, H1-1, RPS5, TRIP6, SERPINB2, EPRS1, PI15, TAGLN2, EEF1D, MYH10, CTTN, CCN1, RPL31

Column: 12964_2026_2771_MOESM4_ESM.xls-ORIGINAL-Unnamed_23
Genes (84): ANXA5, CSE1L, MYLK, SERPINB2, SERPINE1, PCYT1A, LIMA1, H4C1, PI15, TFPI, H2AC18, YBX1, PDCD6IP, A2M, SLC25A5, CLIC1, H1-5, AP2A2, DPYSL2, DYNLL1, HSPB1, RPL7A, HSP90AA1, H1-0, DYNC1H1, CSRP1, RAC1, PXDN, HDLBP, CD44, FERMT3, EEF1G, GFPT1, CNOT12, C4A, TRIM25, ITGAV, GART, AP2A1, KRT2, FKBP1A, PALLD, PROK2, FHL2, PGK1, GLUL, SPTAN1, ABLIM3, EIF6, PRDX1, ITGB1, ANXA2, TNFRSF11B, ADAMTSL1, CTSK, H1-1, RUVBL2, ARHGEF2, TRIOBP, PDF, MYL12A, HSPA8, RAI14, HABP2, RPS27A, PDLIM1, DBNL, PRKDC, ANGPTL4, CLTC, STRAP, ABCE1, ARPC2, DDX3X, HTRA1, TNS3, NIBAN2, DNAJA1, ADAMTS1, DHX9, FBL, LIMS1, S100A11, HSP90AB1

Column: 12964_2026_2771_MOESM4_ESM.xls-ORIGINAL-Unnamed_25
Genes (14): ABCE1, H2AC19, ANXA2, AP2A2, GDF15, H3C2, CD44, PXDN, H4C2, PKM, RUVBL2, DYNC1H1, DNAJA1, CNOT1
